Source: Rummagene, which extracts columns of genes from supplementary tables. Genes are given as human symbols even where the study used another organism, and not in the table's order.

Genes (19): ADCY5 APAF1 BCL2L11 BDNF CAMK2G CDKN1A CYB5R3 CYP2E1 DUSP1 HSF1 IGF2BP1 INSR MAP2K3 NUDT1 PPARG SRXN1 SUOX TP53INP1 TSFM
Column: antioxidants-13-00903.nxml-Table_1-Gene

Genes (18): ADCY5 APAF1 BCL2L11 BDNF CAMK2G CDKN1A CYB5R3 CYP2E1 DUSP1 HSF1 IGF2BP1 INSR MAP2K3 NUDT1 PPARG SUOX TP53INP1 TSFM
Column: antioxidants-13-00903.nxml-Table_1-Ensembl_ID

Paper: PMC11351708
